Gene lists read by software from the paper's tables and supplementary files (Rummagene). Names were converted to human gene symbols, whatever the organism studied; row order is not kept.

Genes (9): APAF1 CD274 FGF9 FOXO1 FOXO3 HK2 PDCD4 RASSF4 WEE1
Column: fonc-15-1517995.nxml-Table_2-Target

Genes (5): CDX1 DMTF1 PTEN SOCS1 TP53INP1
Column: fonc-15-1517995.nxml-Table_3-Target

Paper: PMC11830606
